Paper: PMC4294648
Source: Rummagene, which extracts columns of genes from supplementary tables. Genes are given as human symbols even where the study used another organism, and not in the table's order.

Column: ijn-10-433.nxml--Symbol
Caption: subsequent samples.26 Primer sequences (forward and reverse) of the investigated genes are reported in **Table 1**  Primer sequences of target and housekeeping genesRUNX2COL1A1ALPLRHOAGUSBRPL19
Genes (6): RPL19 GUSB ALPL RHOA COL1A1 RUNX2
